Gene lists read by software from the paper's tables and supplementary files (Rummagene). Names were converted to human gene symbols, whatever the organism studied; row order is not kept.

Genes (6): GAPDH HNF1B KRT19 KRT7 PROM1 SOX9
Column: 41598_2017_Article_4116.nxml--The_primers_used_in_this_experiment
Caption: (Invitrogen, Carlsbad, CA, USA) according to the manufacturer’s protocol. RNA was quantified using an ND-**2**  The sequences of the PCR primersGAPDHReverseHNF1BCK7CK19SOX9CD133E-cadherinN-cadherinNotch1Hes1

Paper: PMC5500528
